Paper: PMC10833513
Gene lists read by software from the paper's tables and supplementary files (Rummagene). Names were converted to human gene symbols, whatever the organism studied; row order is not kept.

Column: ppat.1011954.s008.xlsx-LCL_DEseq_padj-Gene_Name
Genes (273): ABCB9 ACOXL ADAM19 ADARB1 ADGRG5 AICDA ANK1 AQP3 ARHGAP6 ARHGEF17 ASB2 ATOSA ATP8B2 BCAR3 BCL11A BEX3 BHLHA15 BHLHE40 BIRC7 BMP2K BTG2 BTNL9 C20orf204 C3 C3orf70 CABP1 CACNB4 CAMKK2 CASP10 CBS CCL1 CD101 CD300A CDHR1 CDO1 CHST2 CIITA CLCNKA CLEC2B CLIC5 CNKSR1 CNR1 COL1A2 COL24A1 COPZ2 CPAP CPNE2 CR1 CREB5 CTNND2 CXXC1 CXXC4 DAAM2 DCAF12L2 DCC DDI2 DERL3 DNAH17 DNAJC6 DPYSL3 DSG2 DST EBI3 EDEM3 EDRF1 EGR1 EGR3 EIF2AK3 ELL2 ENC1 ENTPD4 EPS8 ERC1 ERN1 F12 F5 FARP1 FBXO2 FBXW7 FCGR2C FCRL5 FES FGR FLOT2 FOS FOXJ1 FRMD6 FTH1 FYB1 FYN GCH1 GDA GDF15 GIMAP6 GLCCI1 GMPR GNG11 GPR84 GRAMD1B GRAP2 GRIN2A GTF2IRD1 HDAC7 HELZ HES1 HGF HHLA2 HID1 HLA-DOA HSPA6 HSPB7 IFI27 IFITM2 IFNLR1 IGLL5 IGSF3 IKZF1 IL23R IRS1 ITGAD ITGAL ITGAX ITK ITM2A JPH4 KANK1 KCNK1 KCNN3 KCP KIF21A KIF26B KLHL6 LAG3 LAMP3 LAX1 LDOC1 LEF1 LGALS3BP LHX1 LMCD1 LOC728743 LONP1 LPIN1 LRRK1 LTA LTBR MAN2A1 MAP4K4 MBOAT2 MCC MDK MED13L MGAT3 MLXIP MRC2 MT2A MX2 MYH6 MYLK MZB1 NCALD NEURL1 NLRP2 NMNAT2 NPM2 NRN1 NSG1 NTNG1 NUAK2 NXPE3 OPLAH OTOF P2RX1 P4HA2 PCDHGA12 PDCD4 PDGFA PDIA4 PDLIM2 PDLIM4 PHLDA2 PHYHD1 PIK3CG PITPNC1 PITX1 PKP2 PLAG1 PLEKHA7 PLIN2 PMEPA1 PPP1R15A PRDM1 PRDM15 PRF1 PRNP PTPRJ PTPRN2 PTPRS PXN RALGPS2 RARRES2 RASAL2 RBM38 RFLNB RGMB RGS10 RILPL2 RNF103 RNF187 RPL12 RUBCNL RUNX1 RUNX2 S100A6 SALL2 SAMD10 SCAMP5 SCARB2 SERPINB2 SERPINE2 SGK1 SH3BP5 SLC15A2 SLC22A31 SLC41A1 SMIM3 SMPDL3B SORBS3 SOX18 SPNS3 SSH3 SYT5 TAC1 TBC1D9 TCF3 TCF7 TCTN3 TEAD4 TGFBR2 TGM2 TIAM1 TK2 TMEM163 TMEM184B TMEM255A TMPRSS3 TMT1A TNFSF4 TNIP3 TNS1 TP53INP1 TPRG1 TRIB1 TRIB3 TRPM2 TSPYL5 TTLL7 TXNDC11 TXNDC5 UBR7 UPP1 VDR VPS37B VWA7 WFDC2 WNT5B XBP1 ZBP1 ZEB2 ZFP57 ZNF208 ZNF608 ZNF831
